Paper: PMC9424670
Source: Rummagene, which extracts columns of genes from supplementary tables. Genes are given as human symbols even where the study used another organism, and not in the table's order.

Column: DataSheet1.docx-0-Gene
Caption: Click here for additional data file
Genes (11): ABCA4, COL11A1, EMC1, FLVCR1, NEK2, NPHP4, PEX10, PEX14, POMGNT1, SDCCAG8, USH2A
